Paper: PMC8500943
Source: Rummagene, which extracts columns of genes from supplementary tables. Genes are given as human symbols even where the study used another organism, and not in the table's order.

Column: v1.xml-Table_1-Gene
Genes (33): ACOT13 ATP2C2 BDNF CCDC136 CEP63 CLSTN2 CMIP CNTNAP2 COL4A2 COMT CREB3L2 CYP19A1 DCDC2 DGKI DNAAF4 DYM EPB41L3 FLNC FOXP2 KIAA0319 MRPL19 MYO5B NCAN NEDD4L NRSN1 RBFOX2 RCAN3 RIPOR2 ROBO1 SETBP1 SLC2A3 SYN1 TDP2

Column: v1.xml-Table_2-Gene
Genes (13): ACOT13 ATP2C2 CMIP CNTNAP2 DCDC2 DNAAF4 FOXP2 KIAA0319 MYO5B NEDD4L ROBO1 SLC2A3 TDP2
